Paper: PMC11395080
Gene lists read by software from the paper's tables and supplementary files (Rummagene). Names were converted to human gene symbols, whatever the organism studied; row order is not kept.

Column: ijms-25-09341.nxml-Table_3-Unnamed_0
Genes (10): BATF CCR8 CD80 IL12RB2 IL1R2 IL2RA TNFRSF18 TNFRSF4 TRAF1 TRAF3

Column: ijms-25-09341.nxml-Table_4-Classification
Genes (6): IL12RB2 IL1R2 TNFRSF18 TNFRSF4 TRAF1 TRAF3
